Paper: PMC12905871
Source: Rummagene, which extracts columns of genes from supplementary tables. Genes are given as human symbols even where the study used another organism, and not in the table's order.

Column: 12967_2026_7718_MOESM1_ESM.xlsx-Validation_table-Gene
Genes (16): CHEK2, IDH1, KIT, TP53, BRCA2, PTEN, BMPR1A, PMS2, KRAS, EGFR, UGT1A1, PDGFRA, CTNNB1, STK11, PIK3CA, FGFR4

Column: 12967_2026_7718_MOESM3_ESM.xlsx-P8-Unnamed_1
Genes (8): FGFR2, ERBB4, AKT1, PIK3CA, ERBB3, ERBB2, KIT, EGFR

Column: 12967_2026_7718_MOESM3_ESM.xlsx-P15-Unnamed_1
Genes (5): STK11, PTEN, KRAS, AKT1, EGFR

Column: 12967_2026_7718_MOESM3_ESM.xlsx-P16-Unnamed_1
Genes (7): PTEN, STK11, PIK3CA, MAP2K1, MET, PDGFRA, NRAS

Column: 12967_2026_7718_MOESM3_ESM.xlsx-P21-Unnamed_1
Genes (7): TP53, KRAS, MET, PIK3CA, AKT1, FGFR2, IDH1

Column: 12967_2026_7718_MOESM3_ESM.xlsx-P28-Unnamed_1
Genes (6): NRAS, TP53, KIT, KRAS, PIK3CA, FGFR2

Column: 12967_2026_7718_MOESM3_ESM.xlsx-P29-Unnamed_1
Genes (5): AKT1, KRAS, KIT, PIK3CA, STK11

Column: 12967_2026_7718_MOESM3_ESM.xlsx-P38-Unnamed_1
Genes (7): STK11, EGFR, CTNNB1, PTEN, ERBB2, PIK3CA, KRAS
